Paper: PMC11347628
Gene lists read by software from the paper's tables and supplementary files (Rummagene). Names were converted to human gene symbols, whatever the organism studied; row order is not kept.

Column: 41467_2024_51535_MOESM1_ESM.pdf-61-Specificity
Genes (19): ITGAE, CD69, FOXP3, CCR7, CSF1R, CCR2, CXCR5, CD48, CD19, IL7R, CD80, CD163, CCR4, SELL, KIT, SDC1, CD44, CD4, PTPRC
